Gene lists read by software from the paper's tables and supplementary files (Rummagene). Names were converted to human gene symbols, whatever the organism studied; row order is not kept.

Genes (28): ZNF789, SENP6, HAGH, PLEKHM1, RANBP10, HBB, TFRC, AMBRA1, ZER1, PTPN22, EFCAB13, ANKH, NRXN3, HECTD4, FGD4, SETDB2, CUL3, CEP70, AGPAT4, SLC66A2, ARHGAP8, ZNF124, SHOC2, CD109, PRKACB, ZCCHC7, ABCB10, VPS13C
Column: 41598_2020_Article_66990.nxml--Gene_name
Caption: DE circRNAs. Compared with normal healthy controls, AIS patients had 659 significantly upregulated and **1**  The top 30 up-regulated and down-regulated circRNAs in patients with AIS. aFC = fold changeZER1AMBRA1NRXN3HECTD4HAGHHBBRANBP10PLEKHM1—ABCB10TFRCPQLC1ANKHAGPAT4ARHGAP8FGD4PTPN22ZNF124VPS13CCD109PRKACBSHOC2ZCCHC7CUL3SETDB2ZNF789SENP6EFCAB13CEP70

Paper: PMC7311391
